Source: Rummagene, which extracts columns of genes from supplementary tables. Genes are given as human symbols even where the study used another organism, and not in the table's order.

Genes (217): ABCD2, ABCG2, ACACA, ACTB, ADH1A, ADH1B, ADH1C, ADRA1A, ADRA1B, ADRA1D, ADRA2B, ADRA2C, ADRB1, ADRB2, AHR, AHSA1, AKR1C3, AKT1, ALOX12, AOC3, APOD, AR, ATP5F1B, BAX, BBC3, BCL2, BCL2L1, BDNF, BIRC5, CA2, CACNA1S, CACNA2D1, CALM3, CAT, CAV1, CCK, CCNB1, CCND1, CD40, CDK2, CDK7, CDKN1B, CDKN2A, CETP, CHEK1, CHEK2, CHRM1, CHRM2, CHRM3, CHRM4, CHRM5, CHRNA2, CHRNA7, CHUK, CITED1, CLDN4, COL1A1, COL3A1, CORO7, CRP, CTRB1, CTSD, CXCL10, CXCL11, CXCL2, CXCL8, CYCS, CYP19A1, CYP1A1, CYP1A2, CYP1B1, CYP2B6, CYP2C9, CYP3A4, DCAF5, DIO1, DPP4, DRD1, DRD3, DRD5, DUOX2, E2F1, E2F2, EDN1, EGF, EGFR, EGLN1, EIF6, ELK1, ENPEP, ERBB2, ERBB3, F10, FABP5, FAS, FN1, FOSL1, FOSL2, GABRA1, GABRA2, GABRA3, GABRA5, GABRA6, GAP43, GCG, GJA1, GSTM1, GSTM2, GSTP1, HAS2, HERC5, HK2, HMGCR, HSF1, HSPA5, HSPB1, HTR2A, HTR2C, ICAM1, IGF2, IGFBP3, IKBKB, IL10, IL2, IL4, IL6, INSR, IRF1, KCNH2, KCNMA1, KDR, LPL, LTA4H, MAOA, MAOB, MAP2, MAPK1, MAPK14, MAPK8, MET, MGA, MMP1, MMP2, MMP3, MMP9, MPO, MT-ND6, MYC, NCF1, NCOA1, NCOA2, NFATC1, NFE2L2, NKX3-1, NOS3, NQO1, NR1I2, NR1I3, NR3C2, NTRK2, OLR1, OPRD1, OPRM1, PAM, PARP1, PCNA, PCOLCE, PDE10A, PDE3A, PDE4A, PDX1, PIK3CA, PIM1, PKIA, PLG, PON1, POR, PRKACA, PSMD3, PTEN, PTGS1, PTGS2, PTPN1, PYGM, PYY, RAF1, RASA1, RASSF1, RB1, RBP2, RUNX1T1, RUNX2, RXRG, SCD, SCN5A, SELE, SERPINE1, SIRT1, SLC2A4, SLC2A5, SLC6A2, SLC6A3, SLC6A4, SOAT1, SPP1, STAT1, TDRD7, TF, TOP1, TOP2A, TP53, TRIM26, TRPV1, UCP2, UCP3, VEGFA, XDH
Column: Table_5.XLSX-Targets-Unnamed_1; Table_5.XLSX-Degree_of_targets-Degree_of_potential_targets_in_DGLHD
Caption: section, we discovered 76 potential active compounds in DGLHD after deleting redundancy (Supplementary Table **5**)  Click here for additional data file

Genes (426): ABCB1, ABCB11, ABCB4, ABCB7, ABCC8, ABCD3, ACADVL, ACD, ACE, ACKR3, ACOX2, ACP5, ACVRL1, ADA, ADIPOQ, ADIPOR2, ADK, ADRB2, AFP, AGL, AGT, AHI1, AIRE, AKT1, ALAS2, ALB, ALDOB, ALMS1, ANKS6, AP1S1, APC, APOB, APOE, ARHGAP31, ARL13B, ARL6, ASGR2, ASL, ATF4, ATP11A, ATP7B, ATP8B1, BAX, BBIP1, BBS1, BBS10, BBS12, BBS2, BBS4, BBS5, BBS7, BBS9, BCS1L, BGLAP, BMP6, BMPR2, BPI, BTD, BTNL2, C2CD3, C5, CALCA, CALR, CASP3, CASP7, CASP8, CAT, CAV1, CC2D2A, CCDC28B, CCL11, CCL17, CCL18, CCL2, CCL3, CCL5, CCN2, CCR5, CCR7, CD34, CD36, CD4, CD40LG, CD79A, CDC42, CDH1, CEP104, CEP120, CEP164, CEP290, CEP41, CFTR, CHGA, CP, CPOX, CPT1A, CPT2, CRP, CSF2, CSF3, CSPP1, CSRP2, CTLA4, CTNNB1, CTSG, CXCL10, CXCL12, CXCL8, CXCL9, CXCR3, CXCR4, CYP1A1, CYP1A2, CYP2D6, CYP2E1, CYP3A4, CYP7B1, DCDC2, DDIT3, DGUOK, DKC1, DLAT, DLL4, DOCK6, DOLK, DYNC2H1, DYNC2I1, DYNC2I2, EDN1, EGF, EGFR, EIF2AK2, EIF2AK3, EIF2S1, ELANE, ELN, ENG, EOGT, EPCAM, EPO, ETFA, EZR, F2, F3, F5, FADD, FAH, FAS, FASLG, FBN1, FCGR2A, FECH, FGF2, FGFR1, FH, FOXP3, G6PC1, GAA, GATA1, GBA1, GBE1, GGT1, GLIS3, GPD1, GPR35, GPT, GSN, GSTM1, GSTP1, GSTT1, HAMP, HAVCR1, HAVCR2, HBB, HFE, HGF, HJV, HLA-A, HLA-B, HLA-C, HLA-DQA1, HLA-DQB1, HLA-DRB1, HMOX1, HNF1B, HNF4A, HP, HSD3B7, HSPA8, IARS1, ICAM1, ICOS, ID1, IFIH1, IFNA1, IFNA2, IFNG, IFNGR1, IFNL3, IFNL4, IFT122, IFT140, IFT172, IFT27, IFT43, IFT52, IFT54, IFT80, IGF1, IGFBP3, IKBKB, IL10, IL12A, IL12RB1, IL13, IL13RA2, IL17A, IL18, IL1A, IL1B, IL1R1, IL1RN, IL2, IL21R, IL2RA, IL4, IL5, IL6, IL6R, INPP5E, INS, INSR, INVS, IQCB1, IRF5, ITCH, JAG1, JAK1, JAK2, JUN, KDM2B, KIF7, KL, KLF6, KRT18, KRT19, KRT7, KRT8, LARS1, LEP, LEPR, LGALS3, LHX2, LIPA, LMNA, LOX, LPL, LTF, LYZ, LZTFL1, MAP3K11, MAP3K5, MAPK1, MAPK8, MBL2, MDM2, MET, MIA2, MKKS, MKS1, MLXIPL, MMEL1, MMP1, MMP2, MMP9, MPI, MPL, MPO, MST1, MT-ATP6, MUC1, MYO5B, NBAS, NBN, NEK1, NEK8, NFE2L1, NFKB1, NHP2, NOP10, NOS2, NOTCH1, NOTCH2, NPHP1, NPHP3, NPHP4, NR1H3, NR1H4, OFD1, OTC, PARN, PCK2, PDE6D, PDGFB, PDGFRA, PHKG2, PIK3CA, PKD1, PKD2, PKDREJ, PKHD1, PKHD1L1, PLIN1, PMM2, PNLIP, PNPLA3, PNPLA6, POLG, POU2AF1, PPARA, PPARG, PRF1, PRKCSH, PRTN3, PSMA7, PTGS2, PTPN22, PTPRC, PTRH2, PYGL, RAF1, RARB, RBCK1, RBPJ, REN, RNASE3, RNF31, RPGR, RPGRIP1, RPGRIP1L, RTEL1, SBDS, SCGB1A1, SCNN1A, SCYL1, SDCCAG8, SELE, SELP, SEPSECS, SERPINA1, SERPINC1, SERPINE1, SERPINH1, SFTPA2, SFTPC, SFTPD, SH2D1A, SKIC2, SKIC3, SLC10A1, SLC17A5, SLC25A13, SLC2A4, SLC40A1, SLC4A4, SMAD3, SMAD4, SOCS1, SOCS3, SP110, SPIB, SPP1, SREBF1, SRY, STAT1, STAT3, TALDO1, TCF4, TCTN1, TCTN2, TERT, TF, TFR2, TGFA, TGFB1, TGFBR1, THPO, TIMP1, TINF2, TJP2, TLR2, TLR3, TLR4, TLR9, TMEM107, TMEM216, TMEM231, TMEM237, TMEM67, TNF, TNFRSF1A, TNFRSF9, TNFSF15, TNFSF9, TNPO3, TP53, TRAF2, TRIM32, TTC21B, TTC8, TUBB3, TWNK, UBR1, UMOD, UROD, VCAM1, VEGFA, VIM, WDPCP, WDR19, WDR35, WRAP53, XBP1, XIAP, XPNPEP3, ZNF423
Column: Table_3.XLSX-Sheet1-Hepatic_fibrosis-related_genes
Caption: Liver fibrosis-associated targets were collected from the following resources. (1) Genecards**3**  Click here for additional data file

Genes (40): ADRB2, AKT1, BAX, CAT, CAV1, CRP, CXCL8, CYP1A1, CYP1A2, CYP3A4, EGF, EGFR, FAS, GSTM1, GSTP1, ICAM1, IFNG, IGFBP3, IKBKB, IL10, IL2, IL4, IL6, IRF1, JUN, LPL, MAPK1, MAPK8, MMP1, MMP2, MMP9, MPO, NFE2L2, PIK3CA, PTGS2, PYY, RAF1, SELE, SLC2A4, STAT1
Column: Table_6.XLSX-Sheet1-Overlap_between_potential_targets_and_hepatic_fibrosis-related_targets
Caption: containing in both potential targets of DGLHD and liver fibrosis-associated targets, such as PTGS2, NF-κBp**6**  Click here for additional data file

Genes (6): ADRB2, AKT1, BAX, PIK3CA, PPARG, PTGS2
Column: fphar-09-00187.nxml--Target
Caption: Table **2**  The potential targets and their network degrees and related pathwaysPTGS2ADRB2PIK3CAPPARGNF-κB p65Caspase3Gsk3BBAXAP-1TNF-αAKT1

Paper: PMC5844928
